Paper: PMC4065601
Gene lists read by software from the paper's tables and supplementary files (Rummagene). Names were converted to human gene symbols, whatever the organism studied; row order is not kept.

Column: 1476-4598-13-151-S2.xls-PSNE_signature-Unnamed_0
Caption: (Figure 1A), reverse transcribed the RNAs and then hybridized them to RNG-MRC human set **2**  Additional file 2: Table S1The PSNE signature. List of the 286 genes of the PSNE signature. The 145 genes belonging to the cancer category in Figure 3A are highlighted in grey. The lane Group indicates the group numbers corresponding to the functional subcategories listed in Table 1 to which each gene belongs  Click here for file
Genes (271): A2ML1, AARS1, ACLY, ADGRF4, ADH5, AKR1B10, AKR1C2, AKR1C3, ALDH3A1, AMOT, ANAPC16, ANXA8, AQP3, AREG, ARG2, ARLN, ASNS, ATF3, ATF4, ATP6V0A1, AXL, BBOX1, BCAT1, BDH1, BEX2, BLNK, BNIP3, BNIPL, BPGM, C1GALT1C1, CA12, CARD18, CASP14, CBS, CCDC59, CCNI, CD47, CD9, CDC42BPA, CDKN1A, CDKN3, CEBPG, CEP57, CFAP45, CHAC1, CIRBP, CLDN7, CLIC3, CMSS1, CPA4, CPVL, CRABP2, CRISPLD2, CRYAB, CRYZ, CST6, CTH, CTSC, CTSV, CXCL14, CYB5A, CYP4B1, DEFB1, DEFB4A, DHRS1, DKK1, DLX5, DNAJA1, DNAJB4, DSC1, DSC2, DSG1, DSP, DUOX1, DYNLL1, E2F7, ECI1, EGFR, EIF1, EIF1B, EIF4EBP1, ELL3, EMP2, ENDOD1, EPHA4, ERG28, ETFDH, EXOSC8, FABP5, FAM162A, FAM169A, FAM24B, FANK1, FBXO30, FEZ1, FGD5, FHL1, FKBP11, GART, GBP1, GDF15, GDPD2, GDPD3, GFPT1, GJA1, GJB2, GJB6, GLTP, GPCPD1, GPNMB, GPT2, GPX4, GRHL3, GRPEL2, GSTA4, GSTP1, GTF2I, H1-0, H1-3, H4C3, HERPUD1, HSPA5, HSPA8, HSPA9, HSPB1, IARS1, IFIT1, IFNGR1, IL1A, IL1B, IL36G, INPP5J, ITGB6, KANK1, KIAA1958, KITLG, KLF5, KLK11, KRT1, KRT13, KRT15, KRT18, KRT2, KRT75, KRTAP19-1, LAMP3, LCE3D, LDHA, LGALS7, LMBRD1, LY6D, LY6E, LYPD3, MAP1B, MAP1LC3B, MGST2, MIMS2, MPZL2, MRPL12, MSMO1, MTCP1, MTHFD2, MTRFR, MX1, MYDGF, MYLK, NAGK, NARF, NGF, NIBAN1, NRG1, NSG1, NUPR1, OAS1, PAM, PAM16, PARP9, PCK2, PDZK1IP1, PERP, PFDN2, PFN1, PGAP1, PHLDA1, PLA2G2F, PLA2G3, PLBD1, PLCL1, PLD1, PPP1R15A, PRKAB2, PRNP, PROM2, PRXL2A, PSAT1, PSMB8, PTGFRN, PTHLH, PXK, RCN1, RHBDL2, RHCG, RHNO1, RP9, RPL22L1, S100A12, S100A8, S100A9, SAA1, SAA2, SACK1C, SAE1, SCAP, SCPEP1, SDR9C7, SERPINB13, SERPINB5, SERPINE1, SESN2, SHMT2, SLC1A5, SLC3A2, SLC43A3, SLC7A11, SLC7A5, SMPDL3A, SNRNP35, SPRR1A, SPRR1B, SQLE, SREBF1, STC2, SYNE1, TACC1, TACSTD2, TAF1D, TAGLN, TCEA1, TFRC, TGFBI, TIMM50, TMEM14A, TMEM42, TMEM45A, TMEM79, TNFRSF12A, TNNT2, TRIB3, TRIM16, TRIM25, TRIM29, TRIM47, TRIM59, TROAP, TSC22D3, TSLP, TUBA1A, TUBA4A, TXNIP, UAP1, UPP1, VAMP8, VCL, VIM, WARS1, XBP1, XPOT, ZBED3, ZNF185, ZNF593, ZNF823
